Paper: PMC3470785 (part 8 of 18)
Gene lists read by software from the paper's tables and supplementary files (Rummagene). Names were converted to human gene symbols, whatever the organism studied; row order is not kept.

Column: NIHMS377161-supplement-14.pdf-258-DET1
Genes (33): ALG6, ANTKMT, AP5S1, ATP8A2, BBS7, CEP83, DCLRE1C, DECR2, DEF8, DPPA4, ERCC6L, FZD3, GDAP1L1, HACD1, HDLBP, HHAT, LGI2, MREG, NLRX1, NT5M, NUDT18, POPDC2, QSER1, RAB11FIP1, RTP4, SAMD9, SPSB1, SUGCT, TBX3, TMOD2, YBX2, ZNF586, ZSCAN16

Column: NIHMS377161-supplement-14.pdf-259-CACNA2D3
Genes (29): APOL6, B9D2, CRYZL1, DCAF16, DENND1A, ECT2, FBXO31, HEY2, HIGD1B, LIN7B, LMAN1L, NLGN3, NPR3, PILRA, PRRX2, RBM41, RNF186, SETD6, SH2D4A, SLC27A5, SNX16, STAG3, TBC1D8B, TDP1, TESMIN, TFCP2L1, TRIM36, VASH2, ZFHX4

Column: NIHMS377161-supplement-14.pdf-260-MUPCDH
Genes (32): ANGPTL3, ARL15, ATF7IP2, BARX1, C1orf116, CARF, FRAT1, GASK1B, HERC5, HOXC13, HROB, KLHL27, LIN28A, LY6G5C, MAGEL2, MORN1, MRPS28, MTRF1, NARF, NUDT11, PGPEP1, PRDM8, RABL6, RAI1, RBM23, SCLY, SLC13A4, SLC39A8, SMCO4, STEEP1, TTLL7, UCP3

Column: NIHMS377161-supplement-14.pdf-261-CALY
Genes (28): ADAMTS5, AKIP1, ASPM, BHMT2, CLIP4, DDX25, DOCK5, DZANK1, ERMAP, FGD6, FICD, GALNT6, GLRX2, L1TD1, LTBP3, MCOLN1, MMP28, MYL7, PCID2, POPDC3, SLC16A10, SLCO4A1, TMEM74B, TRHDE, TRIM45, USP46, ZCCHC4, ZMYM6

Column: NIHMS377161-supplement-14.pdf-262-DUSP13
Genes (30): ACVR2B, AHNAK, AIPL1, ANKS1B, ARSJ, AUNIP, BANP, COPS7B, E2F8, EPHX3, HOOK1, HS3ST3A1, KIF26B, LGALSL, METTL8, NUSAP1, P2RY13, PCNX4, PEAK1, PLAAT1, PRR16, PRX, SERF1B, SLC2A9, SOX17, ST7L, TAC3, TMC7, ZNF334, ZNF589

Column: NIHMS377161-supplement-14.pdf-263-C7orf58
Genes (11): GDF3, IL23A, IRAK3, LUC7L3, NUP210, PDCD1LG2, PIGZ, SGK3, SPACA9, TINF2, ZC4H2

Column: NIHMS377161-supplement-14.pdf-264-XAGE1E
Genes (13): ANKH, CCDC134, CDHR5, CSPP1, GSTCD, HAUS2, HELLS, HSD17B7, IKZF5, L2HGDH, PARPBP, PLEKHG6, VPREB3

Column: NIHMS377161-supplement-14.pdf-265-ANTXR1
Genes (30): ANKEF1, ANKRD55, BRD9, C10orf95, CARD9, CNNM1, CRYBA2, DNAI1, DNMT3L, ENTPD7, EPB41L4B, EVA1B, FAM184A, FBXL12, FOXL2, FXYD7, HAND1, JHY, KCNN2, LTB4R2, LUC7L, MAB21L4, NIPAL2, ODAM, PLEKHA8, POLR1B, PRSS50, SINHCAF, SNX11, TF

Column: NIHMS377161-supplement-14.pdf-266-C14orf45
Genes (18): AIDA, AP4E1, CA8, CYB5R2, EIF5A2, JPH3, KLHL7, LRIF1, LRRC37A2, LRRC37A3, MGAT4B, NANOG, NSUN7, SPDEF, THADA, ZNF215, ZNF669, ZNG1F

Column: NIHMS377161-supplement-14.pdf-267-KLHL7
Genes (29): CCNP, CES3, CRYBG2, CXXC4, CYP46A1, DLK2, GALNT10, GDPD2, HEMK2, HYAL4, IL17B, KDM4D, KLF4, KRT24, LRAT, LRP12, MYLIP, NSFL1C, RGS17, RIC3, SLC9D1, SPATA6, TAF7L, TASL, TBC1D19, TRIM17, UTP25, VGLL3, ZBBX

Column: NIHMS377161-supplement-14.pdf-268-NGB
Genes (24): ARHGAP28, ATP8B4, C11orf16, CAMSAP1, DNAJA4, EDEM3, FAM110D, KLHL28, LRRTM4, MRNIP, PBRM1, PDE7B, PODNL1, PPP4R3A, RIN3, SAP130, SUPT20H, TGFB2, THAP4, THAP9, TMPRSS13, TP53AIP1, UBASH3A, USP36

Column: NIHMS377161-supplement-14.pdf-269-WDR51B
Genes (18): BET1L, BIRC7, CCDC15, CHST4, CSAG3, HAMP, HRH3, MYCT1, NUP62CL, SEMA6A, SERGEF, SLC16A8, SNTG2, TMEM176B, TXNDC15, ZCCHC4, ZNF557, ZSCAN2

Column: NIHMS377161-supplement-14.pdf-270-FAM90A1
Genes (23): ADM2, ARL6IP4, BICC1, CARD14, CCDC40, CYP2W1, DAB1, EN1, FTCD, LRRC31, LRRFIP2, PACS1, PGAP1, PHAF1, RAD54B, RNLS, SDK2, SIRT2, SLC22A7, SYTL2, TSKS, VRTN, ZNF770

Column: NIHMS377161-supplement-14.pdf-271-KCNQ1DN
Genes (26): ADAMTS8, CBLC, CD22, CNNM3, CSNK1G1, DNAH3, DNMT3B, FAM120C, FAXDC2, IKZF1, KCNK10, MCM10, MZT2B, NECAP2, NGLY1, NOX5, P3H1, POMT2, PRDM14, RAVER2, RPS6KA6, SLC19A3, SLC26A1, UIMC1, ZNF614, ZNF778

Column: NIHMS377161-supplement-14.pdf-272-UBXN6
Genes (29): ACOXL, ADAMTS6, CA10, CCDC177, CPAP, DNAI4, ELOA2, EXD3, FASTKD4, FIRRM, GREM2, HHLA2, KCNH4, KIRREL1, LIMS2, MMP27, NDUFA13, PRDM5, PRG2, ROBO4, SEMA6B, SLC35E1, SLC38A4, SLC7A10, SPMAP2, TAOK3, TMOD3, UEVLD, ZNF665

Column: NIHMS377161-supplement-14.pdf-273-DDX47
Genes (26): ADGRF1, ADPGK, AMN, ATP10B, ATP1A1, C21orf91, EDEM3, FAM162A, FASTKD4, FRAS1, IL25, KRTAP1-1, NAA35, NDUFAF7, NYNRIN, PNMA3, RAB1B, RAB23, RNF170, RPL22, SFXN3, SLC38A2, SLCO5A1, SPACA1, VMP1, ZNF696

Column: NIHMS377161-supplement-14.pdf-274-RNF32
Genes (30): APH1B, APOL2, APOLD1, ARHGAP24, ASAP1, CDADC1, CHST8, CKLF, COLEC12, COTL1, CTNNBL1, CYFIP2, GPR63, GTPBP2, KANK2, LBH, LRRC3, MARK1, NMRK2, PER3, PLA2G12A, SLC17A5, SLC25A32, SLC2A10, SPATA1, STXBP6, TLR4, TRIM34, TRIM8, WNT5B

Column: NIHMS377161-supplement-14.pdf-275-KIAA1967
Genes (25): APOL3, C5AR2, CSAD, DENND2D, DKK3, EPN1, FBXO24, GDF2, KCNQ4, MEPE, MFSD11, MLXIPL, NBEA, NCR2, NIPSNAP3B, NOD1, PAXBP1, PLAAT2, PPP1R9A, RMC1, SCT, TARS2, VSX1, WWOX, ZCCHC10

Column: NIHMS377161-supplement-14.pdf-276-OTOR
Genes (29): ABHD17A, ANKRD2, BACH2, CISH, DEF6, DLX6, EMC6, FAM117A, FZD5, GDAP1, INO80B, KLHDC4, KLHL3, MAP3K7CL, PARD3, PUS3, RBFOX1, RBM17, RUNX2, SCMH1, SH3BGRL3, SLC2A11, SYNC, TARDBP, TEX11, TNS1, TXNDC5, VWA7, ZNF280D

Column: NIHMS377161-supplement-14.pdf-277-PCDHB6
Genes (32): ADAMTS12, ATOH1, BCL2L10, BOK, CHRM4, EDA2R, FGF17, FGF21, FOXP3, GHSR, GLT8D2, GPR25, GSC2, HTR1A, HYI, IL36A, ITFG1, KCNIP2, NEU2, OR10J1, OR12D3, OR1G1, OR2W1, OR3A3, PCDHB12, PCDHB3, SLC25A28, SLIRP, TEX13A, TUBD1, UCP1, YIPF5

Column: NIHMS377161-supplement-14.pdf-278-OR6A2
Genes (27): ABHD6, ANP32E, ARPP19, ATP6V1H, BHLHE41, BNIP3L, C11orf68, CCPG1, COX15, CRISPLD2, EIF3K, GINS2, HNRNPD, LCMT1, MYL12B, PARD3, PLXNA1, PRPF18, RRAGD, SERINC3, SNX27, SOD2, TAOK3, TCF25, TMEM222, TSPYL1, UBAP1

Column: NIHMS377161-supplement-14.pdf-279-LEF1
Genes (26): AAMDC, AHI1, APOO, C7orf25, CALHM2, E2F5, FAM174C, FCMR, GDF15, HMGN5, KCNMA1, MED27, MIS12, NCAPH2, NOL3, PIMREG, PIPOX, PRMT2, RBM48, RPH3AL, SCLY, SOAT1, STAP2, TAF1D, TAF9B, TRAF3

Column: NIHMS377161-supplement-14.pdf-280-Unnamed_1
Genes (26): ACAD8, APOL2, ASB6, CLEC7A, COL5A2, CORO1C, DONSON, EPS8L1, ETV7, EVA1B, F11R, INTS13, LZTS1, MAP6D1, MYL10, NPM1, NYX, PIGP, PPAN, RIC8A, SLC22A7, TRAPPC9, UNC45A, USE1, ZDHHC11, ZNF839

Column: NIHMS377161-supplement-14.pdf-281-COL5A2
Genes (26): ARMC6, BRD7, C6orf120, CANT1, CELF1, DDX27, EHBP1L1, ELK3, GPATCH4, HDLBP, HMGCS1, JMJD1C, MAN1A1, MYDGF, PIK3IP1, PPP2R2D, RPL22, SFPQ, SSH1, SUPT20H, TENT5A, TNS1, UBL4A, WDR48, WIZ, YTHDF1

Column: NIHMS377161-supplement-14.pdf-282-LDLRAP1
Genes (21): ADGRA2, AGAP4, CHPF2, DOCK6, DOLPP1, FAAP100, INTS5, KANSL2, KLF4, KLHL22, LONP2, LUZP1, NEFL, PHF11, RAB15, SETD5, SGF29, SHTN1, SPCS3, UBAP2, ZGPAT

Column: NIHMS377161-supplement-14.pdf-283-NOMO3
Genes (28): CALML4, CC2D1A, COL8A2, CYLD, EHD2, ETV1, H6PD, HLA-F, HSPA8, IRGQ, KCTD13, MECOM, MIER2, MINDY1, N4BP1, ORAI3, PAIP2B, PDPN, PKNOX1, RANBP1, RARRES1, RNFT2, SHISAL1, TBC1D12, TFG, TRIM52, TRMT61A, TXNRD3

Column: NIHMS377161-supplement-14.pdf-284-NEFL
Genes (19): CADM3, CLCN7, EDEM2, EMX2, FAM110B, GLRX5, GPSM2, GRSF1, HNRNPA1, IL17RC, MPHOSPH9, NLGN4X, NOL11, PAOX, PDK3, RAB2A, TMEM80, TULP3, ZNF771

Column: NIHMS377161-supplement-14.pdf-285-SDF4
Genes (24): AKAP13, CEMP1, CFAP410, COL9A1, DCAF15, DTX3, EMILIN2, GNG3, LETM1, MCM4, NTM, NXPH3, OPLAH, PAX8, PDLIM5, PFDN6, RACK1, RETREG2, TBX2, TSR1, TSR3, USP7, VRK3, WDR59

Column: NIHMS377161-supplement-14.pdf-286-MCM4
Genes (26): AARSD1, ACTMAP, AMIGO2, CLU, CYP2E1, DCHS1, EPB41L1, FAM174B, GLYAT, GNL3L, GTF2H3, HNRNPA1, HPCAL4, LSM14A, MEX3D, NKIRAS2, NSUN6, OVCA2, P4HTM, PCIF1, RETREG2, SIRT5, SLC2A3, SLCO4C1, SRRT, ZNF335

Column: NIHMS377161-supplement-14.pdf-287-ZNF43
Genes (21): ACTR10, ACTR5, ADAMTS1, CASP8AP2, CCPG1, CERS2, CYLD, DBNDD1, DESI2, EHD1, FGFR1, GSAP, HOMER3, LDAH, LRRC59, NAALAD2, NACA2, RUSF1, TBC1D2, TLE6, WDR13

Column: NIHMS377161-supplement-14.pdf-288-2
Genes (14): BCL2L11, GMEB2, HK2, ISYNA1, KCNC2, LAMA1, SCAF4, SH3BP4, SLC35E1, TNS4, TOB2, TUG1, ZNF112, ZNF480

Column: NIHMS377161-supplement-14.pdf-289-Unnamed_1
Genes (21): BLZF1, CD24, CHST3, DDX49, DPH5, ELF4, ENOX2, ESS2, F11R, FKBP15, GAS2L1, KCNE4, KDSR, LMF2, MAP4, NAA40, NUP205, PDCD6, RHOD, THRA, WHAMM

Column: NIHMS377161-supplement-14.pdf-290-JAG2
Genes (32): ARAP1, CD40, CD52, CPSF1, DMWD, ETFDH, FAM89B, FXR2, GOLGA2, GTF3C1, KCTD2, KRIT1, LRP6, MAP4, MCF2L, MYO1C, NEFH, NELFA, PACS2, PAK4, PPP3CC, RBMS2, RING1, RTN2, SFN, SGSH, STOML1, TBC1D22A, TBXA2R, TJP3, TREX1, ZFR

Column: NIHMS377161-supplement-14.pdf-291-IFFO1
Genes (26): ARHGAP19, ARHGAP25, ARHGAP8, BMP2K, BTN3A3, CAPZB, CELSR2, CTNS, DMPK, DXO, ESPL1, FAM168A, FAM3A, HBEGF, MRC2, NBL1, PARVB, PER1, PIAS2, PPARD, PPM1F, PRELP, PREP, RAD51D, SGSM2, ZFYVE26

Column: NIHMS377161-supplement-14.pdf-292-PRKD2
Genes (29): ABHD6, BCAM, CELSR1, CELSR3, CSPG5, E2F4, EHD2, FOXA2, GNA11, IL1B, NCAPH2, NPAS2, OGFOD2, PLXND1, PPP1R16B, PRDX2, PRR14, RUBCNL, SASH1, SCYL3, SET, SOX13, STAB1, STK10, SYDE1, TBX2, UNC5B, WDTC1, WRAP53

Column: NIHMS377161-supplement-14.pdf-293-FAM65A
Genes (31): ADGRL1, B4GALT7, C11orf24, C7orf25, CANT1, COL5A3, COL8A2, CXXC1, DMAC2, EDEM2, FAM174B, FAXDC2, ING4, KLHL22, LMF1, MIIP, N4BP1, OGFOD3, PAOX, PEX16, PIGV, PRR5, RAB26, SEMA4C, SHISAL1, SIRT3, SLC48A1, TFEB, TMEM222, TRMT61A, UBAP1

Column: NIHMS377161-supplement-14.pdf-294-C19orf66
Genes (30): ABHD2, ARMH3, BMP2K, CALHM2, CC2D1A, CHPF2, CYLD, DENND2A, DOCK6, ELMO2, ELOVL1, EXOSC4, FERMT1, GNA11, GPR153, KCTD14, LDLRAP1, MOSPD2, NOL3, PLPPR2, PLSCR3, PPP2R5B, RAB15, RCN3, RIN3, SENP5, SIDT2, TRIM62, TXNRD3, ZGPAT

Column: NIHMS377161-supplement-14.pdf-295-YIPF2
Genes (28): ABHD2, ADGRA2, ADI1, BCAN, C2orf68, CORO1C, EFTUD2, EHBP1L1, ENGASE, EPS8L1, EXOSC4, FKBP15, HACD3, INO80B, JPT1, MAN1B1, MEAK7, MTCH2, NPEPL1, POMP, RABEP2, SEC61A1, SNX6, TMEM50A, TMEM80, UBE2D4, WDR48, YPEL5

Column: NIHMS377161-supplement-14.pdf-296-SSR3
Genes (27): AKIRIN1, ARL8B, ARMCX3, BACE1, BACE2, CMPK1, CYBRD1, DBNL, ENAH, GPBP1L1, KIAA0319L, LARS1, LIMA1, MAPKAP1, MCMBP, MRPL42, NDFIP1, PARVA, PPP6R3, PRELID3B, PSME3IP1, RBM8A, SNX5, TMEM43, TOLLIP, UBE2J1, YTHDF2

Column: NIHMS377161-supplement-14.pdf-297-ERBB2IP
Genes (33): ADAMTS1, AP3M1, APPL1, ARMC1, AZI2, CLN6, CXCL14, DYNC1LI1, EFHD2, FKBP3, HGSNAT, IFT57, LMBR1, MKRN2, MRPL44, NDUFC2, NSD3, NUB1, PDXK, POLR3E, PPIL1, RBM47, RPS27L, RRAGC, SORBS1, SRPRB, TIMM10B, TM7SF3, TMEM167B, TMEM9B, UBE2Q1, WDR41, WRNIP1

Column: NIHMS377161-supplement-14.pdf-298-RPRD1A
Genes (29): CCDC90B, DIDO1, DNMT3A, ERMP1, EXOSC1, FAM222B, GALNT7, KMT5B, KRCC1, LANCL2, LGR4, LZTFL1, MED28, NAV2, NLK, NUP50, PGP, PLBD1, PSPC1, RBM26, RWDD2B, S100PBP, SAV1, SNAP29, TMEM242, XPR1, ZNF281, ZNF644, ZWILCH

Column: NIHMS377161-supplement-14.pdf-299-GLT25D1
Genes (31): ACTR8, ATG7, ATL2, AXIN2, BAIAP2L1, BPNT2, CPPED1, DTL, ERO1A, FAM114A2, FANCF, FNDC3B, HAUS6, IPO11, KCTD15, OGN, PDGFC, PPP1R3B, RCL1, RMDN1, SLC35B3, SLC35C1, SNX24, SPOUT1, TAF1D, TBC1D16, TRPS1, UBE2W, XPO4, YRDC, ZDHHC2

Column: NIHMS377161-supplement-14.pdf-300-TRIM39
Genes (32): ASRGL1, BAALC, BIVM, BRD7, BSPRY, C11orf71, CCDC59, CFAP68, CHD7, GALNT12, GUF1, IFT22, KMT5B, MAGOHB, MAP3K20, MTPAP, MYEF2, NETO2, PACC1, PLCXD1, PTCD1, RRP1, RSBN1, SAYSD1, SCML1, SPCS3, SPRING1, SUFU, TMLHE, TRMT6, TXNL4B, ZNF703

Column: NIHMS377161-supplement-14.pdf-301-DPYSL5
Genes (32): AK5, ALG13, APLN, ATG2B, CCDC85C, CENPK, CTPS2, DCAF10, EGLN3, EMSY, FBXO44, FLRT3, FLVCR2, GNG12, HSD3B7, KCNMB4, LPCAT2, MANEA, MED31, MMRN2, NAA15, OSBPL10, OTUD6B, PDGFD, PRTFDC1, RAB8B, RASAL2, SAP30L, SRR, THSD4, TMBIM4, ZNF654

Column: NIHMS377161-supplement-14.pdf-302-IL18BP
Genes (32): AKT3, ANKEF1, B3GNT2, BAG4, BANK1, BCL11A, BCL11B, CCNJ, CLN8, DHX33, DLL3, ELAC1, FBXO40, FLVCR1, GBA3, HEY2, ITGA11, KLF3, MRPS18C, NABP1, NEU4, NRIP3, POLH, RAB9B, RPAP2, SLC16A10, TBX3, THNSL1, TMEM127, TMEM38A, TMEM50B, USP46

Column: NIHMS377161-supplement-14.pdf-303-CACNA1H
Genes (27): AP1M1, BET1L, CD99L2, CXXC5, EGLN1, F11R, FBXW5, GRB2, MCM10, MRPS21, NDUFB9, NIBAN2, NOB1, PAIP2, PDZD11, PRDX5, SCYL1, SINHCAF, SLC38A2, SNX9, SURF4, TRAF7, TXNDC12, UBQLN1, UBXN6, XPO5, XRN2

Column: NIHMS377161-supplement-14.pdf-304-XPO5
Genes (26): ADPRS, AIF1L, ANKH, C1orf198, CHID1, COQ5, CWC15, ECHDC1, EML4, GLS, LONP2, MARVELD1, MED17, MFF, MRPL51, NOP58, NSUN2, NUDT5, PITHD1, SFRP2, SH3KBP1, TMEM138, TMEM14C, TMOD3, XPO5, ZCCHC17

Column: NIHMS377161-supplement-14.pdf-305-FOXRED1
Genes (27): AGPAT3, BBX, BTBD10, CCM2, DCUN1D5, DENND11, DHX36, FEM1A, HDHD2, IP6K2, KCTD20, MRPL1, MRPS23, MTFP1, MYLIP, NEK6, NOA1, NT5DC1, PIGS, PPP4R3A, RABL6, RHOU, TMEM98, TRIM8, WDR33, ZC3HC1, ZDHHC4

Column: NIHMS377161-supplement-14.pdf-306-AGPAT3
Genes (27): AGPAT3, ARV1, BHLHE41, CGN, CNOT10, GASK1B, HACL1, JKAMP, KCTD10, LSG1, NFKBIZ, PARP9, PEDS1, PHPT1, PRPF38A, RTL6, SCO1, SELENOS, SESN2, SLC25A19, SLC25A28, SMARCAD1, SSBP4, TATDN1, TMEM164, UBE2T, ZHX1

Column: NIHMS377161-supplement-14.pdf-307-CGN
Genes (27): ANKRD10, CLDN12, CTDSPL2, EDEM3, EPDR1, FOXP1, G2E3, GSKIP, HSDL1, LUC7L, MAD2L2, MED10, NDUFA12, NT5C3A, NTPCR, PBDC1, PDXP, POLK, POLR3GL, SLC25A33, SMIM3, STRBP, TMEM216, TRMT10C, TSHZ1, UACA, ZNF655

Column: NIHMS377161-supplement-14.pdf-308-EBPL
Genes (21): ABCB10, ABRACL, ALKBH7, BOK, CCDC3, CWC27, DDX20, DHX37, DNAJC30, FGFRL1, HDAC8, MTA3, MTNAP1, NTN4, PDE7A, PRADC1, RASSF5, RNF126, SUGT1, TRPM7, TXNDC11

Column: NIHMS377161-supplement-14.pdf-309-METTL11A
Genes (27): ABI3BP, ANKRD13C, ARHGAP24, B3GALNT1, BRI3, CARD19, CISH, CYP2S1, DNAJC4, ENKD1, EPB41L4B, GBP3, GLIS2, GPR160, ISY1, KBTBD7, LYAR, NUF2, POLR1B, RPP25, SERTAD1, TRIM4, TSHZ3, ZFTRAF1, ZFYVE1, ZNF581, ZSCAN21

Column: NIHMS377161-supplement-14.pdf-310-PCDHAC2
Genes (6): ATL3, CKLF, PPARA, SEMA6A, SLC17A5, TRPT1

Column: NIHMS377161-supplement-14.pdf-311-ATL3
Genes (23): C18orf21, C1QTNF5, CARD11, CDADC1, CPAP, CRISPLD1, FBXO4, GNB4, MAP3K20, METTL17, NRP2, OSBPL5, PRICKLE4, RAB23, RAB3IP, RGMA, SAR1B, TBC1D7, TDRKH, TIMM8B, TMEM108, TMEM120A, TMEM175

Column: NIHMS377161-supplement-14.pdf-312-LRRC8C
Genes (29): ADGRV1, ARHGAP42, BCOR, BMAL2, FANCD2, GPALPP1, HAS3, HELLS, INIP, LRRC4, LUC7L, MCM10, MTRES1, NDUFAF7, OLFM2, PDZD4, PLPP5, PPP2R2C, RNF135, RPS6KL1, SEMA5B, SEMA6B, SERF1A, SERF1B, SLF1, TMEM117, WNT5B, ZNF577, ZNF649

Column: NIHMS377161-supplement-14.pdf-313-FMN2
Genes (26): ACTRT3, BCAN, C19orf33, CCDC88B, CD163L1, DDX59, DPH5, EIF1AD, FKBP7, HEMGN, HSCB, HYI, IFI27L2, KCNK6, NBPF3, PATJ, PECR, POLR1H, RASD2, SFTPA2, SGIP1, SNX5, TMEM234, ZIC2, ZMYND15, ZNF607

Column: NIHMS377161-supplement-14.pdf-314-TPK1
Genes (29): ARSD, BRSK2, C1QTNF4, CECR2, CFC1B, CHST9, CNDP1, FGF19, FTCD, GPBP1, HASPIN, HYI, IGF2BP1, KCNIP2, KIRREL2, LTBP2, LY6K, MED13, MGARP, MND1, NIPSNAP3B, NMNAT1, RSPH3, SLC4A11, THYN1, TINF2, TTYH2, WWOX, ZNF256

Column: NIHMS377161-supplement-14.pdf-315-TMEM27
Genes (29): APOL4, CCDC174, CD274, CEP95, CHST6, CNTNAP3, COMMD5, FANCI, GET4, GULP1, ISY1, KATNAL1, LGALS12, LIMS3, MSANTD4, ODAD2, POPDC1, PTPMT1, RBP5, RIC1, RNLS, RSF1, SCARA3, SLC41A2, SPATA9, TNFRSF19, TRIM5, TSPAN10, ZCCHC10

Column: NIHMS377161-supplement-14.pdf-316-MCHR1
Genes (26): AKR1E2, BCOR, CALN1, CDIP1, DNAL1, ENAM, EPB41L4B, ERN2, FLYWCH1, FOXP1, FTCD, GBA2, KIF2B, METTL17, NLRP12, PINX1, SLC39A3, SP110, TEX101, TEX35, TMBIM4, TMPRSS13, TRIM51, TRNAU1AP, TRPM5, ZNF670

Column: NIHMS377161-supplement-14.pdf-317-REXO2
Genes (20): ATG7, CNIH4, DPH5, DPY30, F11R, FAM186B, FKBP7, HIPK2, IL20, KCNK7, KLF16, MRPL30, PDE7A, PLEKHN1, RTF2, SLC4A9, TBX22, TNFRSF19, USP44, ZNF226

Column: NIHMS377161-supplement-14.pdf-318-TTTY8
Genes (19): ABCC11, AK3, BOC, CELA1, CEP70, CHMP1B, DMAP1, DPH5, FBXO31, FCRL2, HSPA8, IL17RB, MIOX, PBDC1, PXMP4, RNF123, ROPN1, SEMA6B, TPM3

Column: NIHMS377161-supplement-14.pdf-319-PCDHAC2
Genes (7): AKT3, BDP1, DLL1, FAF1, PDE11A, TRPC4, TRPS1

Column: NIHMS377161-supplement-14.pdf-320-PRELID1
Genes (25): ADGRV1, BACE1, CCL28, DEFB103A, DEFB103B, DGAT2, DUSP16, FAM194C, FTCD, FXYD5, H2AJ, INTS2, MCM8, MIEF1, MRPS5, MTFR1L, NIN, NPC1L1, PCGF6, PSME3IP1, SECISBP2, SPTBN4, SUGT1, TLR4, ZAN

Column: NIHMS377161-supplement-14.pdf-321-TRD
Genes (25): AIFM2, ARHGAP9, ASPN, BEX2, CARD6, CDCA7, CFL2, CHST9, EMILIN2, IL17RB, KMT5C, L2HGDH, MAP1LC3A, MED28, MIEN1, PACSIN1, PDCD1LG2, PRXL2A, RAB18, REPS1, RNF7, SIAE, TMEM121B, TSSK6, ZFYVE21

Column: NIHMS377161-supplement-14.pdf-322-CHCHD6
Genes (29): ASB3, BRMS1L, BUD13, CCDC77, CFAP300, CHLSN, CLPB, CXXC5, HECTD1, IL17RC, KREMEN1, LACRT, LZTS2, MAFG, MRPL45, NAA38, NUDT16L1, PARD6G, PCDHAC2, PDCD2L, PERM1, PLPP7, PYM1, RAB11FIP4, RTN4IP1, SDF4, TXNDC17, UBQLN4, ZCCHC2

Column: NIHMS377161-supplement-14.pdf-323-SVEP1
Genes (21): ACTG1, ARLN, BACC1, BRK1, DNAJC5, ERGIC1, HP1BP3, IRAG1, IRF2BP2, MGAT4B, NUCKS1, RCC2, RNASEK, SLC38A1, SLC44A1, SLC44A2, SRP68, SUB1, TIMP2, TMEM230, VPS25

Column: NIHMS377161-supplement-14.pdf-324-DNAJC5
Genes (24): AK3, ANAPC16, CCNY, CFL2, DDX21, DNAJC5, ERLEC1, ERRFI1, FYTTD1, GBA2, GOLM2, GPATCH4, GPBP1, HM13, MAL2, MRPL10, NSMCE1, PIGY, PTBP3, SELENOH, SERF2, SYS1, TBC1D14, ZFP91

Column: NIHMS377161-supplement-14.pdf-325-ANKIB1
Genes (29): AFDN, ANKIB1, ANTXR1, ATPAF1, BPNT2, CCAR1, CDC42SE2, CDCA5, CNOT11, CYB561A3, CYSTM1, ESYT2, FBH1, HMGB1, MANBAL, MIMS2, NHSL3, NIFK, OTUD5, PARP14, RNF185, SLC35B2, SMIM7, SNX12, TMEM248, TNRC6A, UBE2Q2, WDR75, YY1

Column: NIHMS377161-supplement-14.pdf-326-C12orf23
Genes (26): ABHD14B, ANKRD13A, ARF6, ARHGAP21, ASAP1, CERCAM, CIAO2A, COX20, DLC1, DPP7, FAM219B, GET4, GPAT4, HIBADH, IWS1, MYLK, NAV1, NDFIP2, NUDT21, PAFAH1B2, RAB18, RBM17, SH3PXD2A, SORT1, TINF2, TRIM25

Column: NIHMS377161-supplement-14.pdf-327-DUSP16
Genes (26): ATL3, BLOC1S6, C5orf24, CARHSP1, CSNK2A2, DMAC1, FOXP1, GNPTG, GPT2, KRTCAP2, MAGT1, MGST1, MRPS6, SARNP, SCAMP2, SELENOI, SLAIN2, SMG1, SRA1, STING1, TIMM50, TP53INP2, TPRG1L, TTC7A, TTL, WDR26

Column: NIHMS377161-supplement-14.pdf-328-TTC7A
Genes (27): C6orf89, CERS5, EIF2S3, GNG2, JMJD1C, MRPL30, MRPS24, NFIA, NRAS, NUFIP2, PAPPA, PPP1R18, PTGFRN, RNF26, RPL7A, SCARB2, SETD7, SHMT1, SLC41A3, STING1, TANC2, TEAD1, TENT5A, TMPO, UGCG, USP36, YIPF5

Column: NIHMS377161-supplement-14.pdf-329-C6orf89
Genes (25): APCDD1, ASPH, BOD1, C6orf89, CAMK2D, CHD6, CMTM4, CNOT7, EPB41, FNDC3B, G3BP1, GOPC, HDLBP, MLLT1, PHF13, PRKAR2A, RAB3D, SIPA1L2, SLC15A4, SMIM14, SPIRE1, ST3GAL1, SUMF2, SURF6, TMEM205

Column: NIHMS377161-supplement-14.pdf-330-GPR108
Genes (28): ABI2, C12orf75, CDCA7L, CEP20, COPRS, CPSF3, DNAJA4, EMP2, EXOC5, FBXO45, HNRNPA2B1, KMT5A, LRP11, MGLL, MMGT1, MYO1C, NUS1, PCYT1A, PDRG1, POGLUT3, SNX14, SPTLC2, SYVN1, TMEM181, TSLIG3B, USP40, ZCCHC3, ZNFX1

Column: NIHMS377161-supplement-14.pdf-331-CPNE2
Genes (24): ARHGAP18, BMPR2, CYTH3, ELOF1, FAM219A, FBXL3, FRMD4A, INTS4, KLF3, MLXIP, MRAS, PCID2, PLEKHA2, PPP1R1B, RAB11FIP1, RAPH1, RTKN, SIN3A, SLC44A2, SPRYD3, TMEM50B, UBE2K, WDR5, ZNF622

Column: NIHMS377161-supplement-14.pdf-332-RAPH1
Genes (23): CBL, CCDC80, CIRBP, DPH3, FBLIM1, FOSL2, H2AJ, KIF3B, METTL2A, METTL2B, MRPL32, MRPS26, MSI2, MTMR12, NECTIN1, RAB24, RAB6B, RAMAC, RBMS1, RHOBTB3, RPL35A, SPPL2B, SRXN1

Column: NIHMS377161-supplement-14.pdf-333-NEO1
Genes (28): ARRDC4, ARSD, ATOSA, BCAT1, BORCS7, CCDC50, COL27A1, EDIL3, ETNK1, HAUS1, IGF1R, KIRREL1, KNSTRN, MRPL21, MYO5B, OCIAD2, PCYOX1, PHF5A, PNPT1, RBM27, RBMX, RMP64, SLC25A29, SLC39A10, SLC39A13, SMAP2, TMEM63B, TMX3

Column: NIHMS377161-supplement-14.pdf-334-ZNF496
Genes (26): ABHD2, BTBD6, CCDC32, COA5, DDX54, DNAJC19, DOCK7, DTX3L, GATAD2B, GFM2, GID8, MTERF2, NCOA7, PABIR2, PKDCC, PM20D2, PTEN, RBBP4, RPUSD4, TMEM87B, TSPAN5, TWSG1, VSIR, ZDHHC20, ZNF275, ZYG11B

Column: NIHMS377161-supplement-14.pdf-335-PPP6C
Genes (27): ABHD17C, AGPAT3, ARID2, C1orf122, CEP41, DDR2, DERL1, EHMT1, ETFRF1, FRMD6, GPANK1, GPD2, KIF1A, LRRC58, MAGI1, MFHAS1, NAA38, NUDCD1, NUP35, PATL1, PM20D2, SEC22C, SLC1A2, TADA1, TMEM18, UBN2, VPS26B

Column: NIHMS377161-supplement-14.pdf-336-TMEM33
Genes (28): ACAP3, ANAPC7, ANTXR2, CNST, CSRNP1, DYNLL2, EEF2K, GIT2, GPRC5B, MAP2, MOB3A, MRPL53, OAF, PCED1A, PHF6, PNISR, RASA3, SAP30L, SCRN2, SHROOM3, SLC7A2, SPATA13, SYTL2, TBX3, TIMM23, ZBTB38, ZCCHC9, ZNF770

Column: NIHMS377161-supplement-14.pdf-337-NRP2
Genes (28): ACAD11, AGO2, ALG2, ARHGAP27, CACHD1, CCDC43, CIPC, DPH7, FBXO25, GINM1, GLIPR2, HMGB3, IFFO2, ITPRIP, MRPL50, MZT1, PAG1, SAAL1, SH3RF1, SLAIN1, SLC41A1, SLC66A3, SNX29, TMEM129, TMEM141, TP53I13, TRIQK, ZBTB4

Column: NIHMS377161-supplement-14.pdf-338-EEPD1
Genes (22): BCAP29, CAMTA1, CCDC117, CDK12, COL12A1, CTHRC1, CTSC, DCAF13, GOLGA2, IFNAR1, LRWD1, MAP3K20, MYADM, PHLDB2, PHPT1, RAB43, SACK1D, SEMA6A, SKA2, SLC35F6, STAT2, STK35

Column: NIHMS377161-supplement-14.pdf-339-GLCCI1
Genes (26): AP1G1, ARL6IP6, B3GALT6, C6orf89, C8orf76, CCDC167, CEP95, CLMN, COQ10A, CSNK1E, ETV6, FBRSL1, GEMIN5, GLCCI1, LNPK, MDM4, MRPL55, MYSM1, NR1D2, PLEKHH1, RAB11FIP4, RBM17, SAPCD2, SORBS2, SYNPO2, TSPAN33

Column: NIHMS377161-supplement-14.pdf-340-RBMS2
Genes (22): AGO2, AJUBA, C11orf58, CGNL1, CYB5D2, DDI2, DNAAF9, FBXO32, HNRNPU, HOOK1, JADE1, JAZF1, LIX1L, LUZP1, MICOS13, MSRB3, PXK, REEP3, SMDT1, TMEM125, UBE2F, ZC4H2

Column: NIHMS377161-supplement-14.pdf-341-FAM72D
Genes (23): ANKRD17, C19orf12, EEA1, EPB41L5, ESRP1, GNPNAT1, LRATD2, MGME1, NAA25, NCEH1, NIPAL3, PROSER1, RHNO1, RPF2, SLC25A26, SLC35B4, SLC35F5, TEF, TRIM47, TSEN54, VASN, ZBTB44, ZFYVE19

Column: NIHMS377161-supplement-14.pdf-342-SYNPO2
Genes (17): C9orf72, CAB39L, CCDC137, EIF4E3, HNRNPA2B1, IAH1, MAP3K1, MYO19, NKIRAS1, NLN, NRBP2, PEAK1, RASSF8, RNF213, RPRD1A, SYNPO2, VTI1B

Column: NIHMS377161-supplement-14.pdf-343-METRNL
Genes (22): ALKBH6, BOC, BTF3L4, CPSF2, CREBRF, DDHD1, EARS2, HERC4, HID1, KLHL5, MIDEAS, MLLT10, NDUFAF8, PCDH18, PHC1, PRICKLE2, PRKAA1, RIMKLB, TAP2, TMEM41A, TMEM64, ZNRF1

Column: NIHMS377161-supplement-14.pdf-344-KIF21A
Genes (26): ANKRD28, ARHGAP31, B3GNT9, BRD4, CABLES2, CCDC12, CD47, ERC1, GPSM1, IRAG1, ISCA2, LONRF1, MAP2K7, MAPK8, NAPEPLD, OMA1, RDH10, SASH1, SELENOM, SLC9D1, TAF9B, TDP1, UBE2G1, USP31, VANGL2, VPS50

Column: NIHMS377161-supplement-14.pdf-345-FAM63A
Genes (29): ALKBH3, ATXN1L, BPIFB1, CHD7, DHRS13, ELL2, FCSK, FNDC5, IFT80, LZIC, MAP1B, MITF, NEXN, PAXX, PLEKHG1, PPM1M, PRKCE, PTAR1, RABL3, RPUSD1, SCAF4, SGCB, SYK, SYT13, TBCK, TIFA, TTC8, VAV2, ZNF436

Column: NIHMS377161-supplement-14.pdf-346-FAM83H
Genes (23): CCDC149, CDS1, CRYZL1, FHIP2A, FMNL2, FRAS1, GLIPR1, GLTP, H6PD, IFT43, LGALSL, MANEAL, RBIS, RIMKLB, SBF2, STK36, TBC1D10A, TMOD2, TUBE1, USP42, ZBTB44, ZDHHC3, ZFAND2B

Column: NIHMS377161-supplement-14.pdf-347-Unnamed_1
Genes (25): ANKRD13D, AQP4, ASXL2, CAPRIN1, ERBB3, EXOC2, GDAP1, IL7R, INSR, JDP2, KCTD1, KDM2B, LRRC45, MCEE, MRPL52, PPP4R3B, PRSS23, QSER1, RCAN3, RIC1, RTL10, SNRNP48, SUSD1, UPRT, ZNF398

Column: NIHMS377161-supplement-14.pdf-348-CCDC34
Genes (26): ALS2, ALYREF, ATP8B1, CAPN5, CHST14, FAM133B, FAM241B, GORAB, HAUS8, HSPB6, IFT172, IL6R, KLF16, LYNX1, MITD1, MRPS15, PCGF5, PKN3, PPIA, RPS6KA3, RUNDC1, SLC18B1, SMIM29, SPTBN1, SUPT20H, ZNF830

Column: NIHMS377161-supplement-14.pdf-349-MEX3A
Genes (19): APH1B, CDC42, CHML, CHST11, CYP2U1, GTPBP1, HIP1, MALSU1, NOPCHAP1, PLPP5, PTPN21, SPPL2A, TBC1D20, TCEA3, TEAD2, TMEM42, UNK, VAT1L, ZNRF3

Column: NIHMS377161-supplement-14.pdf-350-RHOB
Genes (25): ADNP, ASH1L, B3GALT6, CBX2, CLIP4, CREB3L4, DCAF1, DIPK2A, ERGIC2, ETNK1, FAM117B, FAM222A, HES6, MECOM, NBEA, NLRC5, PDK1, RMI2, RNASEH2C, RNF157, SON, STXBP6, TMCC3, YIF1B, ZBTB47

Column: NIHMS377161-supplement-14.pdf-351-PTBP1
Genes (27): BCAT1, BLOC1S5, BMF, CAMSAP3, CD109, HEATR5A, INO80D, KCTD10, KCTD18, KITLG, MAN2A1, MTX3, NRARP, PAK1, PHETA2, PHYKPL, PODN, RIF1, RIPK1, SBK1, STK17B, TAGLN, THSD4, TMPRSS2, ZBTB47, ZBTB7A, ZMYM2

Column: NIHMS377161-supplement-14.pdf-352-LOC389834
Genes (23): ANKS6, ARHGAP26, CASTOR1, CENPV, CHTF18, CWC22, DAZAP1, DCBLD1, DGKQ, DNAAF9, FHDC1, HDIP1, IER5L, NDUFV3, PSPC1, SAMD9L, SLC30A7, SNRPN, SNX21, SOCS7, USP14, ZNF462, ZSCAN29

Column: NIHMS377161-supplement-14.pdf-353-Unnamed_1
Genes (27): ANKRD10, ARHGAP23, CDCA2, CRTAP, CYGB, DAAM1, DAGLB, DEF6, EPN1, HOMER1, KLF2, LAMP2, MIS18BP1, NUDCD2, PABPC1L, PANK1, PDPN, PLD1, RAB8B, SFT2D3, SHISA4, SLC43A2, STX17, TBC1D20, TGFBR3, THOC2, ZFAND2A

Column: NIHMS377161-supplement-14.pdf-354-ZNF521
Genes (25): ADCYAP1R1, CISD2, CISD3, DPY19L4, FAM114A1, FAM20C, FCHSD1, FOXK1, GJA5, MBOAT2, PALM2AKAP2, PRPF40A, PRRX1, PWWP2A, QSOX1, SERF2, SLC27A1, SNTB2, SNX18, SVBP, TCAIM, TNRC18, UNC13D, USP37, ZNF521

Column: NIHMS377161-supplement-14.pdf-355-RBM33
Genes (29): ABHD15, ATP8B2, CHMP4C, CNRIP1, CYP4V2, EMB, FAM120B, FAM20A, FGD6, FIBIN, IFIT2, LARP1B, LYSMD2, MBTD1, MBTPS2, METTL16, MORN2, MRPS9, NBPF1, NFIA, NTPCR, OGFRL1, SLFN11, STXBP5, TAPT1, TDRP, THAP11, WDR81, ZNF862

Column: NIHMS377161-supplement-14.pdf-356-DSC2
Genes (28): AFAP1L2, ATG4D, BMP2K, CHCHD1, CPXM2, DOCK11, ESCO1, FAABTP, FAM110C, GFPT1, GRPEL2, GXYLT1, HLA-DOA, HSPA14, HVCN1, LRRN1, MBD1, MEGF6, MOB3B, MUSTN1, NFIC, NUCKS1, PHACTR4, RFX2, SLC25A46, SPRED1, STOX2, SUMF1

Column: NIHMS377161-supplement-14.pdf-357-SFPQ
Genes (25): ARHGAP9, ARPC5L, C17orf58, CENPW, CLPTM1L, CPSF6, DIPK1B, DMKN, FNDC1, GOLGA3, JPH4, LRIG3, LYRM2, MTHFR, NADK2, PHF20L1, PXYLP1, RANBP2, RHBDD1, SCFD2, SOX8, SSPN, UQCC6, USP13, ZDHHC23

Column: NIHMS377161-supplement-14.pdf-358-ACVRL1
Genes (28): ADAMTS12, BTF3L4, C1orf226, CCDC136, DEPDC1B, DNAJA2, DPP8, ELL2, ERICH1, FAM78A, FGD5, GNPDA2, IGIP, KDM1B, LATS2, MPHOSPH8, MTR, MYH14, NAA15, NEDD4L, NIPAL2, PPARA, PRR15, RGMB, RNPC3, RPP14, TMCO4, VSTM2L

Column: NIHMS377161-supplement-14.pdf-359-DGCR2
Genes (20): C22orf39, CCDC146, DHTKD1, DTNA, DUSP18, EEF1AKMT1, GLT8D2, JOSD2, LAMA1, MEDAG, MOB3C, PACSIN1, PDIA3, PTGR3, RNF216, RTTN, SGMS2, TMEM256, ZBTB4, ZNF614

Column: NIHMS377161-supplement-14.pdf-360-ZNF800
Genes (24): BID, CASK, CELF2, CORO2A, CRTAP, GHDC, GSTO2, HNRNPC, KIAA0930, LOXL4, MTF1, NAAA, PLEKHH2, PRIMPOL, QSOX2, RESF1, SKA3, SNX33, SRSF1, SYTL1, TLE1, WDR72, ZBTB34, ZNF800

Column: NIHMS377161-supplement-14.pdf-361-ELOVL7
Genes (23): AFF3, ARHGEF26, CARMIL2, CCDC88C, CENATAC, CNTN1, CRACD, EVA1C, FAM3B, FBXL17, GOPC, HYCC1, LNP1, MAP1LC3A, MRAP2, NFXL1, PARD6G, RALGPS2, RHPN2, SUSD3, TMEM37, VPS53, WNK2

Column: NIHMS377161-supplement-14.pdf-362-PLEKHA8
Genes (26): ANKS3, CACUL1, CCDC9B, CD47, CNPY4, DCAF5, EFR3B, FGF11, FYB1, IKBIP, ITGA2, ITGA9, KREMEN1, LTBP3, MTDH, PLXDC2, POU2F1, RFLNA, SLC29A4, SLC33A2, SNTB2, TCEAL3, TMEM119, TSPAN18, YOD1, ZNF766

Column: NIHMS377161-supplement-14.pdf-363-BCCIP
Genes (23): ANKRD13C, ANKRD37, ATCAY, BAIAP2L1, CAMTA1, COQ8B, EARS2, EMC8, GLI3, HELLS, HS3ST3B1, MOSMO, MXRA7, MYEOV, PAG1, PARS2, RDH13, RGMB, SERBP1, SLCO3A1, TNFRSF10D, USP54, ZBTB46

Column: NIHMS377161-supplement-14.pdf-364-IGF2BP1
Genes (23): ALPK1, ANKS1B, ANO9, COX18, CRACR2B, FAM43A, FZD8, GALNT17, LRRC28, LURAP1L, MSANTD4, MTREX, NFIX, NISCH, PLAC9, PPP1R3E, RHBDD1, SNX25, TBCEL, TMEM200B, TUSC1, VGLL3, WTIP

Column: NIHMS377161-supplement-14.pdf-365-UNC13A
Genes (23): ACSF3, CNKSR3, ELOVL6, FBXL18, FOXQ1, INTS6L, ITPRIPL2, KIAA1143, LPGAT1, MEX3A, NR6A1, NT5E, PTEN, RDH10, SERPINE2, SETBP1, SLC16A9, SMURF2, SRGAP1, STON2, WDFY2, ZMYND19, ZNF48

Column: NIHMS377161-supplement-14.pdf-366-SF3A1
Genes (22): ABHD17B, AURKAIP1, CBX4, CMBL, DDR2, GLCCI1, HGSNAT, KLHDC9, MED26, NAV1, NME7, NTM, OBSL1, PHF20L1, PRXL2C, RNASEH2C, SCARF2, SLC35E1, TECPR1, TMEM170A, TXLNG, ZC3H13

Column: NIHMS377161-supplement-14.pdf-367-40
Genes (23): ANTXR1, EBF1, EPG5, FBXL16, GPX8, HSPA14, MB21D2, METTL14, PIGK, PIK3R5, RAB7A, RBBP6, RIMS4, RIPOR3, RNF150, SRGAP2, STAMBPL1, STUB1, TARS3, TBC1D24, TFCP2L1, ZMYM6, ZNF331

Column: NIHMS377161-supplement-14.pdf-368-40
Genes (26): ARMC5, ATP23, ATXN7L1, C19orf12, CNBP, CUEDC1, DCLK2, EXOSC6, FAM3D, GABRB3, GPR15LG, HDAC11, KATNAL1, L3HYPDH, LRCH2, LYRM2, MPC2, MRGPRF, OXNAD1, PURB, RPS23, SOCS3, SRPRB, SYTL4, TCEAL7, TMEM63C

Column: NIHMS377161-supplement-14.pdf-369-MYO15B
Genes (30): CEP85, CUL4A, DNAJC15, ECSCR, ENPP5, EVA1A, FGD3, IGFBPL1, ITPRIPL2, KYAT3, MED30, MPZL3, MROH1, MYO1G, NAIF1, NDUFV1, NTN1, PARP9, PDCD5, PRKCB, RTL5, SLC9A9, SPTLC3, TBC1D25, THAP6, TLCD1, TLCD3B, TNFRSF19, UBE3D, ZFP62

Column: NIHMS377161-supplement-14.pdf-370-GYLTL1B
Genes (27): AZI2, BCCIP, C2orf76, CBLB, CDC42EP5, CPXM1, CTSD, DNAJC27, EPM2AIP1, FAM241A, GABRB3, IDNK, IGDCC4, LPCAT2, MBD5, POLR3A, PRKAA2, RAB30, RP9, SHD, TAF15, TMEM161B, TMEM185A, TPGS1, TRNP1, TXNDC15, UTP23

Column: NIHMS377161-supplement-14.pdf-371-TBC1D24
Genes (20): ASB2, BEND3, CTSB, EXOSC3, FAHD1, FGD4, FRMD8, GATD1, GPRIN1, INO80D, ITPRIPL2, LINGO1, PARPBP, PCGF5, PTPN3, TBC1D1, TMEM68, TSLIG3C, UBE2H, XPNPEP3

Column: NIHMS377161-supplement-14.pdf-372-LOC644538
Genes (27): CIBAR1, CYB561D1, DDX46, E2F7, EDEM2, GAREM2, IL17RD, MATR3, METAP2, NKAIN4, PPP2R2C, PTCD3, PTGR3, PTRH1, RAB30, RILPL2, S100A16, SERP2, SLU7, SOX2, STK33, TMEM50B, TRIM8, TTPAL, ZNF322, ZNF343, ZNF721

Column: NIHMS377161-supplement-14.pdf-373-Unnamed_1
Genes (26): APBA1, BCL9L, CACNA2D4, CIMAP3, CLMP, DCAF16, EPOP, GIMAP7, GOLGA7B, JAML, LAYN, MICOS10, MYLIP, NANP, NAP1L5, NRP2, SLC35F1, STK33, SYT12, TCF3, TFB1M, TGFB2, TMEM179B, TMEM44, ZNF550, ZNF599
